Paper: PMC10919046
Source: Rummagene, which extracts columns of genes from supplementary tables. Genes are given as human symbols even where the study used another organism, and not in the table's order.

Column: 12864_2024_Article_10117.nxml-Table_1-Gene
Genes (9): HLA-DPB1, HFE, ALDH2, BRAP, HLA-DPA1, OSBP2, SLC35E4, GABBR1, TCN2

Column: 12864_2024_10117_MOESM1_ESM.docx-4-SNP_set
Genes (11): SLC35E4, HLA-DPA1, BRAP, TCN2, HFE, GABBR1, DUSP18, OSBP2, HLA-DPB1, MORC2, ALDH2
